Source: Rummagene, which extracts columns of genes from supplementary tables. Genes are given as human symbols even where the study used another organism, and not in the table's order.

Genes (20): COL1A1, PDE5A, AGT, CCL2, SERPINE1, PDE2A, ATG3, TAB1, MMP3, SOD1, TIMP1, CCL11, LOX, SMAD3, MMP9, GAPDH, FN1, CAT, CCN2, GPX1
Column: Table1.DOCX-0-
Caption: Click here for additional data file

Genes (11): TIMP1, CCL2, PDE5A, SERPINE1, CCN2, CAT, MMP9, SOD1, LOX, TAB1, CCL11
Column: Table4.DOCX-0-Gene
Caption: Click here for additional data file

Paper: PMC9978753
